Paper: PMC11700123
Gene lists read by software from the paper's tables and supplementary files (Rummagene). Names were converted to human gene symbols, whatever the organism studied; row order is not kept.

Column: 41598_2024_84237_MOESM1_ESM.docx-0-Target
Genes (6): ADAM10 ADAM12 ADAM17 ADAM9 GAPDH MICA
